Paper: PMC12308517 (part 3 of 4)
Source: Rummagene, which extracts columns of genes from supplementary tables. Genes are given as human symbols even where the study used another organism, and not in the table's order.

Column: CB-006-D5CB00171D-s002.xlsx-Volcano_XhoI_NBII165-EntryName; CB-006-D5CB00171D-s002.xlsx-Volcano_XhoI_NBII165-Entry
Genes (1573): DEGS1, UBE2N, PSME3, TPR, PPM1F, PMVK, DNPH1, GPAA1, TPP1, MCAM, RNF13, GET1, RAB4A, TBCB, GTF2I, GPAT4, SMC4, UCK2, PPP2R1A, MICOS13, LDHB, DUT, AIG1, COX7B, ACTN1, SMARCB1, TBCE, DCTN1, ALG8, TWF1, NAMPT, AUP1, TIMM50, ALDOA, CMC2, HEXA, ACBD3, RAB3D, YRDC, QTRT2, RRM1, PSMF1, HNRNPM, OSGEP, ARV1, FSCN1, ACAD9, COX16, SAR1A, DHDDS, PSMD7, FMC1, HAT1, STON2, MOB1B, SLC67A2, SCRN1, CD9, SUMF2, C1QBP, ILF2, ITPA, GPN1, BAX, AHSA1, VTA1, TBCA, TLN1, PTGES2, CIAO1, SPCS2, NPC1, TTC1, UCHL5, EMC6, HNRNPD, REEP5, PIGO, DAG1, NASP, GCAT, GPAT3, NUP54, KDSR, NPTN, JMJD6, PODXL, PIGS, IWS1, SYPL2, RPN1, ETFA, MLEC, TMUB2, AAGAB, GSTM3, XPO1, STX16, HACD3, H1-10, RBBP4, FBXO22, WDR77, HCCS, SRRT, NAA25, RPN2, PRKDC, STING1, TMED7, SYAP1, ECD, SRSF8, ESYT2, GLRX5, GDAP1, RAB35, CLPX, SLC30A9, MOXD1, LMBR1, GPX1, CPNE1, ADPGK, ECI2, OGA, TMX2, ATG3, WDFY1, ATP5MG, SLC30A5, GFPT2, NUMA1, AP3S1, RAD50, VAMP7, TIPRL, TBL2, CLCN3, SLIRP, PHGDH, GSTM2, TACO1, TMUB1, DSG1, SEC62, CNP, TRABD, RTN4, RRP1B, TPMT, CDV3, TFAM, PDCD6, ADRM1, MCM5, RBM39, SRP14, CPSF6, SAR1B, LSM7, NSDHL, ERP29, DPH5, LYRM7, NSF, RBMX, IPO8, IGSF8, PLIN3, SNRPA, PARP1, SLC61A1, ACSL6, SELENOS, VTI1B, IGF2R, MBD3, ECE1, RTN3, NMD3, ACLY, EXOC7, TFRC, VWA3B, RAB8B, XPO6, IPO7, MIEF1, PYGL, CDK2, GFM1, NKAP, COPE, MTPN, MATR3, MGST1, CSE1L, XPC, CSNK2B, GNPNAT1, G3BP2, BLMH, SRSF7, ANXA6, ASNS, SAMM50, AZGP1, AASS, PSMD8, MPZL1, TMED3, YIPF5, LIN7C, DESI2, PABPC4, SFXN2, NTMT1, GHDC, LMF2, TECR, KRT34, ATP7B, LEMD3, UBA6, SCFD1, APOO, ELAVL1, NPM1, LDHA, ETFB, LYN, HNRNPL, JTB, DHFR, FIS1, SHOC2, RFC2, AGK, PSMG1, BLVRB, DHX9, TMX4, TMPPE, ARPC3, ERMP1, BCAT2, IDH3G, DNM2, COA3, NCLN, MCMBP, WDR41, COX5B, TXNRD2, BROX, HUWE1, KDM1A, GSTP1, PRAF2, POF1B, SMU1, COPS8, XPO7, ACTB, HNRNPR, APH1A, MAP1B, ZMAT2, STX8, DCTN2, RP2, PEX14, IFT25, PIN4, PFDN5, STRAP, MSH2, TELO2, IST1, ACSL3, SON, PRDX3, PGK1, LETM1, PLOD3, GGH, EEF1B2, VPS45, CDS2, BTF3, ITGAM, GRB2, EFHD2, TPD52, EMC10, SPHK2, PUM1, FAF2, NUDC, DDX54, POLR2G, COPB1, MSTO1, HMGB2, ERO1A, MT-CYB, CADM1, SPAG1, ACTN4, MPC1, FAM3C, GRSF1, VAT1, RALA, GMPPB, CMC1, PRPS2, CPSF1, STIP1, CDC45, P4HA1, SYMPK, TRAM1, WDR44, VDAC2, PPP1CA, UBE2I, RAB8A, SPG21, BET1L, PSMD4, COX20, ORC4, DDAH1, MAIP1, HIGD2A, PSIP1, TPM3, PREB, SUPT6H, OPA3, ARF5, TRA2B, GLOD4, STX6, FLOT2, CISD1, TOR1B, MBOAT7, PEMT, REEP6, PSME1, NME1, VCL, CYCS, ICMT, TP53RK, SF3B3, SYNC, GNAQ, ARCN1, CALU, ACOT9, BTAF1, TRUB1, THOP1, KRT86, ABCB6, HDAC1, FADS2, ACSL4, RSRC2, NAA50, ZPR1, PTTG1, ATP5ME, KRT36, AIP, HEY2, CLIC1, CPT1A, TXNL1, EIF3A, NUP50, CLDN1, SLC44A2, NXN, UBR7, CBX3, FUS, TMX3, MSMO1, SCRIB, KIFBP, BSDC1, RER1, AGTRAP, RDH14, SRSF5, ERG28, UFD1, NUCB2, SFXN1, BNIP1, KRT83, ZW10, ELOC, SC5D, PAIP1, DTD1, ROMO1, TIAL1, BRAT1, LSM3, YIF1A, TTYH3, NCAM1, SF3A3, MTCH2, APLP2, MAT2B, LDAH, MYDGF, RALB, HINT3, HACD2, RAC3, TKT, TNPO1, CARM1, VMP1, LAMP1, RCN2, GMPR2, SLC25A26, UBE2M, ACOT7, ACACA, VAPA, STX18, CHD4, RFK, RAB21, VPS35, KLC1, LSR, GBF1, PANX1, ZYX, PIGU, GIPC1, SNX27, PTGR2, TOR3A, GPD1L, MCU, CUL1, ACOX3, HSPB1, NUP35, REEP2, AURKAIP1, FKBP4, RAB1A, SNX3, TMA7, KIF5B, SPAG9, MTFP1, EMG1, CSN2, EIF1, EIF3K, TMEM259, CUL2, OAT, DCUN1D1, PTGFRN, GRIK1, EIF3E, MTA1, PPM1L, LARP7, TAF15, CSTF3, CHDH, LGMN, HSD17B10, XRCC6, SND1, CUTA, CLGN, CSDE1, PARL, ANO6, CSN3, FAS, CTBP1, MTX1, GET4, GRIK4, U2AF2, ABCB7, SSBP1, SCN2A, CD2AP, HEXB, SRSF4, PGAM1, ALG11, TRNT1, MSH6, DLD, MECR, CPVL, EIF3D, PLOD1, CHTOP, CALR, RAB10, GMPPA, PNPT1, AP2S1, CERS6, NKRF, RRBP1, GNPAT, SNX5, TSNAX, DCPS, DDX46, CD99, SV2A, CERS1, RAD21, EIF3F, RBM3, GLTP, ADCK1, WLS, HSPA9, CANT1, UFM1, UBE2Z, FANCI, NEFL, RTN2, NSUN2, DHRS7, CHUK, COX5A, CLIC4, MYH9, SRRM2, SACM1L, APEX1, PDIA4, HELLS, PCCB, NUP85, PHB2, RAP2C, H2AZ1, NDRG1, PARK7, CIAO2B, USE1, NFU1, SORBS3, ACOX1, ATP5F1E, PEX13, API5, LBR, COPS7B, TKFC, ANXA11, PSME2, STUB1, MCM7, PYGB, VMA21, PPM1G, FTO, EI24, DRG2, RDH13, CALD1, ABCD3, UBXN4, SREK1, PLTP, RAB5C, PRRC1, APEH, DDX23, EXOC8, TPRG1L, TLE3, CD58, SPART, SF3B6, TOMM40, MGST3, CPSF2, PELO, GGCT, F11R, CCAR1, MPC2, GINS3, ALDH5A1, PPIF, MCM2, DDX20, NOC4L, GOSR2, GPM6B, RAB32, NUTF2, CNBP, MCM4, PPIL1, TAMM41, VAMP8, SMC3, VTI1A, ISYNA1, ASH2L, TXLNA, RHOG, DSG2, PPP1R3A, LMAN1, COPG2, RTRAF, VPS4A, CHPT1, ATP5PD, PEX3, NMT1, COPZ1, STAT3, AIFM1, ABCE1, BCAT1, GOSR1, DDX42, MCM3, EIF3I, MCL1, GCN1, PHB1, MIF, MYADM, SMC1A, LAMP2, BCAP29, GLDC, KTN1, TOMM22, NOP58, AP3D1, GALK1, DAD1, EEF1A1, SCD5, COG5, RAB34, RCC1, DHRS4, MAP2, RCN1, FAHD1, HBB, RAB1B, PABPN1, GSTK1, SRPRB, ENAH, RTN1, OMA1, TOP1, LMNA, UBXN7, CTCF, UQCR11, LMNB1, NDC1, ZC3H4, UBA1, PLCG1, COX18, GNA11, SCPEP1, CUL4B, CNDP2, OGT, RDH11, SNRPD3, MUL1, CAPZB, ACADM, RO60, CISD2, TTYH2, COQ9, PFDN1, CNPY2, FAF1, SCO2, ARL15, MCTS1, PYCR2, ALG1, RBM26, HINT1, EIF3H, GPX8, SYS1, ARL3, SGTA, OPA1, NAA15, ESYT1, WDR82, CLN3, DRG1, PSMD2, BCAP31, PGM2, HDDC2, MAVS, NOC2L, STMN1, MTOR, AP1B1, NAA10, ARL6IP5, COX17, GRWD1, IFT27, SGPP1, CKAP5, UBAC2, ALG9, PDS5A, SBDS, CASQ2, HAX1, CD81, PISD, HNRNPK, AP2B1, TIMM44, LMAN2, PLPP6, STAT1, SKP1, TRIM4, BPHL, CIRBP, CNN3, NUP43, QKI, DNMT1, HMGN2, SLC30A1, MGAT2, RPL14, STX12, TRIM28, AIMP1, CCAR2, SPTBN1, PRPS1, COPS7A, DKC1, CNIH4, NEMP1, ASIC1, HNRNPF, VAPB, EIF3L, GMFB, CNIH1, TFG, G6PD, AP1AR, ALG14, RAB5B, DCXR, SRPRA, VPS29, PAM16, FLNB, PGM3, YIPF6, SUN2, HMOX2, AAAS, CTBP2, NAAA, CHERP, DDX21, ITM2B, NUCKS1, AP3B1, SF3A2, CRKL, SLC25A14, DDX3X, TMED2, RAB6A, SYPL1, HMOX1, SCYL1, PGAM5, OSTC, CYBC1, ATP5PO, USO1, BRK1, MAP4, CLPP, NOLC1, TBCD, RBBP7, LASP1, NPM3, TMED4, MSI2, RBM8A, GFPT1, COQ6, CCNB1, EMD, AMOT, NFS1, ALDH18A1, ANXA2, EMC7, GAR1, MMAB, RNFT1, RBP2, RHEB, GSPT2, KPRP, PIGT, SMDT1, SSRP1, TCEA1, ANXA7, KIF11, TMX1, TPP2, GANAB, IRS4, SUPV3L1, KDELR3, STX3, ENY2, UMPS, CDIPT, RBBP5, FKBP2, SUPT5H, TPD52L2, SRSF1, ALG5, SRP54, UAP1, PKN2, SARNP, SDK2, GSK3A, HGS, TPT1, PTMA, FUBP1, ATRX, GSTO1, LMBRD1, PON2, BRD2, OXSM, SDHB, NAGPA, PTPA, SLC25A10, GDE1, GLRX3, COA1, ARIH2, MXRA7, CDK5, CD47, GNA13, COPS5, OSTF1, VAMP3, CCDC6, AP2M1, CD82, CCNK, HNRNPC, NUP58, HMGCL, NUP37, TIMM29, EIF3G, UBL5, ARMC6, SEC63, USP9X, ASPH, PRDX5, AP3M1, PEBP1, PNKD, RAD18, RFC4, COPA, H2AC25, RAN, SUMO3, ARF6, MRI1, PEX16, EPHB4, MCM6, EMC3, CLINT1, PDIA3, LMNB2, TIMM23, RGS11, CD276, DDB1, SLC46A1, XPOT, SRP68, BET1, SLC25A30, UBA5, WFS1, STX10, DFFA, CERS5, BCCIP, GPT, COX15, SMC2, GNAI1, RAB29, U2SURP, SCAP, CNOT9, EEF2, STX5, YKT6, TWF2, PTK7, TMED1, PPME1, NUCB1, CCT6A, QSOX2, CPSF3, DCAF7, WDR1, CLU, IMPA1, SEC13, SDHA, TTC38, SRP19, ABCC4, EHD1, PRPF19, TIMM10, XRCC5, SRSF6, PTGR3, JAM3, PAFAH1B1, UQCRC1, UFL1, RRP1, UPF1, RGS10, BZW2, PLEC, NOP9, MFSD1, AGPS, COQ8A, PRMT1, PLOD2, SGPL1, MTX2, FKBP8, ARF4, ARL8B, YIPF4, RNPS1, EEF1D, RAP1GDS1, PRDX2, TRMT6, SYVN1, PLD3, SF3B2, FNTA, UBXN1, CDC42, OSBP, NPC2, MPI, TOMM20, STX7, CD46, RIDA, TMTC3, PPP6R3, NDE1, CSTF2, FDPS, EBP, MPP2, ACOT2, SLC25A15, IPO5, RHOC, LARP4, DDX17, THEM6, TTC27, NUP98, RBM25, HK1, MGST2, COTL1, ILKAP, HADHA, COASY, COA7, PTPRF, MIPEP, NBEA, ABCD2, EXD2, PHF10, TEX2, CAND1, HDHD5, SET, CELF1, HSDL2, COQ5, ALCAM, TNPO2, HINT2, RIF1, FEN1, JAGN1, KPNB1, ADK, RDH10, CLPB, SFXN4, CPNE3, YIF1B, DCD, DDOST, HADHB, PIGK, DHX40, SRSF2, MFN1, RHOB, FBXO7, PRDX1, ACSL1, PEF1, CUL3, HYOU1, UQCRQ, SRP72, VASP, NENF, DNM1L, TDRKH, PNISR, FKBP3, PCNP, CPT2, SLC31A2, COX14, RBM4, XPO5, SELENOI, COPS6, NUP62, NUBP2, RBX1, SPNS1, AP2A2, HK2, ANXA1, SLC31A1, DENR, DDI2, OTUB1, DDX1, ACTG1, SNRPD1, RAP1A, PFDN4, RAB13, RAB2A, ABHD3, AP1G1, CAV1, PPID, SCYL2, LSM12, MOGS, CTH, GNAI3, DCAKD, CAP1, PPP1R12A, STX4, BNIP3, RRAS2, NONO, UBXN8, PNPO, DPP3, NUP93, COG3, ATXN10, ARL2, DERL1, ADH5, PLP2, UFC1, RCE1, PXMP2, PVR, EEF1G, SF3B5, ATP6AP2, AMFR, HCFC1, GOPC, HMGB3, PCBP2, RABL6, HIBCH, RAP2B, UBE2T, NME2, TMED9, SUMO2, UBE2A, ISOC2, UFSP2, EMC4, SLC30A7, SAE1, ATAD1, CWC27, LSM6, ARL1, DCPH1, NUP88, ZMPSTE24, TSN, MCAT, RAC1, ADD1, CKAP4, SLC25A32, STT3B, DHCR7, HACL2, CAB39, MAPK1, EMC2, SSU72, COQ8B, SF3B1, MESD, SYNM, HPRT1, MTCH1, CRTAP, CHID1, POP1, MCCC1, STK26, CFDP1, IDH3B, TRIP12, SKIC8, CDS1, PLIN2, TIA1, RACK1, RBM22, UBE4A, ASAH1, SCFD2, IFIT5, BZW1, ACAT1, PRORP, KYAT3, ALDH2, QDPR, TIGAR, TRAP1, MRE11, MTA2, VPS4B, EMC8, RAB14, DPM1, UQCR10, XRN2, IDH3A, AP1M1, PPT1, NPLOC4, GINS4, MTAP, PRDX4, P4HB, ARMC1, MFAP3, STK4, DPM3, RCC2, EIF3B, REEP4, PTH2, SHPK, COPG1, DLG1, COX6C, ODR4, DDX6, ERH, PCID2, KHSRP, TM2D3, ANO10, AJAP1, GPD2, RSU1, MYCBP, EEA1, MGME1, COPS4, SART3, TPBG, TMF1, OXSR1, PBDC1, RAB24, TOMM34, COPB2, IPO11, AHCY, PCCA, BUB3, SAAL1, VDAC1, HM13, RBM17, EMC1, PRPF31, RSF1, MRC2, TMBIM4, GLMN, AIMP2, PFDN2, ARPC4, DDX18, COQ3, HEBP1, HACL1, CCN6, SNX6, RFC5, APOL2, CKLF, SNX4, PTCD3, PPP5C, ENSA, CSRP2, DSC1, ENPP1, PGP, ALG3, TRIR, SF3A1, EWSR1, ECI1, NRM, RTCB, SELENOT, APMAP, KRT85, UQCRC2, PIN1, ARPC5, DHRS1, DHRS3, MEMO1, P3H1, RTF1, SURF4, ECH1, BID, BPNT2, RIOK1, RHOA, UBE2O, KLRG2, CMBL, RAB5A, NCBP1, RAB12, ATP5MK, SNX1, EMB, GNAI2, PPIB, UBA3, BCAS2, GDPD1, RAB2B, UQCC5, PSMD6, DEK, UBE2K, RTCA, YIPF3, RBM14, TNPO3, BRD4, PA2G4, BPNT1, ACAA1, STT3A, STAG2, ATG9A, GNB1L, LUC7L, ABHD6, ILF3, TXNRD1, ARPC2, PDIA6, PDCD5, STOM, DDX5, DNAJC19, PGM1, IDI1, RNF5, PDXK, COMT, ERP44, UGT8, UQCRB, HDGF, DUS3L, CNNM3, NT5C3A, CYB5A, PREP, RRP12, RHOT2, AP1S1, SLK, PROCR, IPO4, NIPA2, RMND1, TMED5, GOLM1, SCP2, RNF40, SFPQ, G3BP1, ECSIT, TFB2M, WDR12, PSMD1, RHOT1, PRDX6, GRHPR, CLN6, PUS7, C5orf15, SRSF3, OLA1, TRMT1, MTREX, MTDH, PPIH, RAB18, ANXA5, FLNA, FZD7, VPS28, ABHD5, PLPP3, CD320, H1-0, NDRG3, ISOC1, UQCC1, UGDH, MFF, WAPL, ENPP4, TYRP1, GAA, ELOB, LSM4, SRRM1, CWC22, NUDT21, FABP5, DRAM2, SNX12, IL3RA, CSK, NCEH1, CIP2A, FITM2, CDC37, SLC33A1, TIMM13, POLR2B, B3GALT4, BOP1, BAK1, SNX2, COQ7, PEPD, PLS1, MCCC2, MYL6, ATP6V0A1, WDR18, PCNA, PSPC1, HMGN1, PMPCB, MPV17, DHX15, IKBIP, BAG6, RPRD2, GHITM, CERS2, NCDN, PAK2, RBM12, CNOT1, AHSG, DERL2, CD151, MYG1, NIT2, MFSD8, EIF3M, SURF1, RAB7A, VPS25, GCDH, CLCC1, HDAC2, FHL1, CD63, STIM1, RAP1B, PCBP1, NTPCR, CDK1, DGKE, PFDN6, TSFM, AGL, DIS3, VAMP4, FUBP3, HDHD3, CTSA, KRT35, CRLS1, SLC44A1, PEX19, IDE, RALY, NUDT5, THOC3, SCO1, UBE2S, PIGH, SDC2, PUF60, PPIA, GGT7, SNRPD2, PDE12, PKP1, TIMM22, MAL2, SPCS3, EHD4, MYH10, SYK, PPIL4, RAB9A, PTBP1, HSDL1, PIGG, PHF6, RFT1, MFN2, CDK4, WDHD1, AAMP, VDAC3, EDC4, REEP3, DECR1, SOAT1, RNF20, TMEM9, ATP7A, PSMD3, STAM, IPO9, CAMLG, SUMO1, MMS19, TTC4, PABPC1, HMGB1, PPP4C, TCAF1, MMGT1, ALG6, PSME4, CBR1, NEFM, HNRNPU, DDX50, DBNL, DCUN1D5, TOR1A

Column: CB-006-D5CB00171D-s002.xlsx-Volcano_XhoI_LKM-EntryName; CB-006-D5CB00171D-s002.xlsx-Volcano_XhoI_LKM-Entry
Genes (1574): RAD50, TOMM20, CASQ2, TFB2M, LMNB2, TACO1, DTD1, ENSA, PI4KB, LBR, WDR44, NTMT1, TIMM21, TIMM22, ISOC2, TMUB1, TBCA, SGPL1, RFC4, STAT3, ALG5, U2AF2, SKP1, ACSL4, RCC1, BDH2, VAMP4, TFRC, COX17, BOP1, RNF20, P4HA1, PDCD6, CTBP2, ITGAM, UBE2O, RAB5B, CRTAP, BLVRB, SURF1, STX10, IFT25, ATP7A, CUL1, RFC2, CERS1, LYRM7, U2SURP, HDAC1, SELENOI, CWC22, PCCB, FAF1, PGM1, EMD, ANXA2, CFDP1, ACLY, WFS1, APOL2, FBXO7, NAGPA, TNPO3, SNRPA, NAMPT, PDXK, VDAC2, RIOK1, PAK2, COQ8B, PHB2, GINS4, NMT1, CLN6, FIS1, MGST1, PHF10, MTA2, MTAP, TMED1, TRIM28, G3BP1, MAP2, GPAT4, RAB1B, PDIA6, PSMD1, COX16, DSC1, AP1S1, DDX20, RHOG, TTYH2, UBA6, GNA11, EIF3H, DDX6, TRIM4, PAM16, PDIA3, EMC8, ALG8, ACAA1, SYPL2, LMAN2, TPM3, CD47, RALB, CDC45, DCAKD, IGSF8, PIGT, UFD1, ILKAP, NSUN2, PNISR, TMA7, FKBP5, COX18, SNW1, CD9, BROX, RBP2, COPS8, QSOX2, APEX1, NONO, GPD2, GHITM, TFAM, GGCT, SFXN2, PLTP, PIR, RAP2B, BET1L, PKN2, YKT6, BRD2, GLTP, RAB35, VPS28, DPM1, OMA1, SSRP1, FAM3C, SMDT1, RNF13, YIF1B, ARIH2, TPD52, COPG1, H1-0, ILF2, GFPT1, SPAG1, HSDL2, CPSF6, ALDH18A1, DCXR, HDAC2, UCHL5, HK2, SCPEP1, SPCS2, BUB3, TMX2, CSTF3, EMC4, PXMP2, AMOT, NFU1, PTGFRN, MTX1, ANO10, ARL6IP5, DSG1, ATG3, SNX1, TRIP12, CNDP2, CUL3, SPNS1, NMD3, IDH3B, GRSF1, TMED2, TSFM, MGME1, NPM3, PPP6R3, DAD1, SRSF3, ATP5MK, PPIA, MGST3, SRRM1, TXNL1, NCLN, SNX5, NOC2L, SAR1A, GRWD1, EMC1, PPME1, VMA21, GCN1, TP53RK, SVIP, SUMF2, DIS3, ROMO1, G3BP2, GSTM2, AAGAB, VASP, RNPS1, TRAP1, SRSF6, CALR, TBCB, VAMP8, NDRG1, MCM6, VAMP3, UFL1, CUL4B, RAB2A, GLOD4, MXRA7, RAB6A, DHFR, FKBP4, PIN4, REEP6, CNOT1, STAG2, STX8, ECI1, PON2, RBM4, USO1, DDX42, TFG, CCNK, ERG28, DHRS4, THEM6, DCD, VPS25, PDCL3, NKAP, IKBIP, PPIE, PRAF2, GMPPB, LETM1, FLNB, POLR2I, PSMD3, KDM1A, HEBP1, SESN2, FBXO22, UBXN4, RRP1, TMEM9, RRAS2, TMED3, MCAT, MEMO1, MECR, RAB23, PPP1CA, EHD1, COG5, AGFG1, TOMM40, MYCBP, STX7, NUP85, PPIF, NAA50, UBE2I, HMGB2, JTB, TOMM22, CNIH1, JAM3, RTN4, CRLS1, TWF1, EMC6, MTPN, PSME2, PGP, REEP5, CNIH4, PPP4C, CCAR2, CSN3, ATP6V0A1, MRC2, MFF, MCM3, ASAH1, MFSD8, SRSF7, ARF6, TBCD, MAPK1, LSM6, HEXA, GAA, GRHPR, MSMO1, ABCB7, H2AC25, ALG11, SDC1, COX5B, DDX50, BAG6, RAB5C, PRKDC, PPM1G, NSDHL, ALDOA, LYN, IPO9, MAP1B, NME2, SRSF1, XRCC5, LIN7C, ASPH, ARL15, GNAI2, AHSA1, DLD, PLPP3, KLC1, OPA1, CD82, PFDN5, SF3B1, ARCN1, RAB32, THOP1, RBM14, SFPQ, ELAVL1, TPD52L1, MT-CYB, GPX8, COX14, UBL5, TMED7, CCN6, ABI1, TTYH3, GDE1, BSDC1, PLP2, CSTF2, SRP14, PLOD1, WDR18, GET1, CDK6, TRNT1, ARL1, TRAPPC14, DCPH1, ASH2L, SYPL1, CSRP2, KRT86, STON2, SYMPK, TIGAR, PTBP1, HNRNPU, VAT1, ARV1, PLIN2, PSMD6, UAP1, GRB2, PPID, SARNP, SF3A1, SMC3, HSD17B10, PEMT, ANO6, PRPF31, HACL1, MSTO1, EXOC4, CPT2, GSTM3, RBM25, ECI2, AP1AR, CUL2, ATP7B, DPP3, GOSR2, IFT27, OAT, RTN1, DEGS1, CDK1, HGS, SMC2, CERS5, MCM4, RCE1, GCAT, EXOC8, MICOS13, SNX27, CYB5A, DLG1, CLIC4, ANXA7, RAC1, ERMP1, PEX16, MYL6, ENAH, PLIN3, UBA3, DECR1, TOR1A, RBM17, WDR77, GINS3, RFC5, RBM8A, CAND1, EIF3B, AURKAIP1, ATP5ME, PRDX6, MTOR, RACK1, EEF2, MPI, TWF2, MYH10, COMT, SUPT6H, HADHA, SRSF2, SUMO2, BPNT2, DRG1, CD151, P4HB, GET4, SF3B6, VAPB, PLD3, AIG1, HMOX1, PPP1R3A, RTCB, CSNK2B, SCYL1, HMOX2, COPB2, AP1M1, HNRNPD, SMARCB1, APH1A, PRDX2, HUWE1, SNX6, PEX14, CTH, HINT3, DESI2, GSTK1, ATG7, XPO7, ADH5, UQCC2, POP1, SLC46A1, PUF60, TIMM44, SPART, SLC67A2, TRMT11, RAB3D, UBAC2, RAB24, IFIT5, ARMC6, EEF1G, NUCB2, PSMD2, PNPO, PLS1, RHEB, CTCF, XPOT, SCO1, NUP43, CAP1, SPAG9, VAPA, WDHD1, RALA, CNBP, OSTF1, VAMP2, ITPA, TKT, DKC1, SDK2, NUDT5, GDAP1, ATP5F1E, ANXA5, TOR1B, ACBD3, TKFC, ACAD9, GPX1, SC5D, SRP68, FLNA, IPO5, HTRA2, PUM1, PANX1, CSK, GGH, GHDC, GPAA1, ESYT2, ARL8B, TXLNA, CIRBP, LASP1, TAF15, PPP1R12A, VDAC1, FEN1, PIGH, AP1G1, C1QBP, TRABD, NOC4L, DFFA, TMUB2, SSBP1, OGT, SGPP1, EIF3M, PSMG1, SAR1B, EXOC2, WDR82, PIN1, HMGN1, UQCRC1, POLR2C, DCUN1D1, CLINT1, ACOX1, DHX40, API5, COG7, DDX3X, TECR, DEK, BAK1, IWS1, PELO, RBM39, TMF1, FKBP8, CCT6A, AIMP1, PISD, RAB12, PTPRF, ACTG1, EGR4, TLE3, DUS3L, PTH2, GBF1, TTC4, NFS1, CAMLG, MTCH1, GNAI3, RFK, RABL6, ATG9A, SLC25A30, AIFM1, LIN9, USP9X, CPVL, PYCR2, HDGF, SUMO1, BLMH, CNP, AP3D1, UFC1, CNN3, FAS, STX4, DBNL, FTO, CPSF2, CLCC1, FITM2, JMJD6, COPG2, PPIL4, NIT2, PTGES2, CANT1, TSN, CKAP5, CSDE1, RAC3, YRDC, PDIA4, COPS4, MAP4, UMPS, AHCY, EIF3K, CAND2, COX6C, CLCN3, SNX4, DNM2, HEBP2, NIPA2, PFDN2, NOSIP, CDK4, SPCS3, AP2B1, VTI1B, BZW2, GOLM1, ATP5PO, H1-10, TMED9, ERP29, STX12, SNRPD1, NUP88, RBBP5, SAMM50, PDCD5, GSTO1, RRP12, RRM1, MPV17, CD81, CNPY2, TXNRD2, CDV3, UBE2M, DNAJC19, MTFP1, SART3, AP1B1, STX6, MGAT2, MBOAT7, HDHD5, FUS, RBM12, ISOC1, ETFA, JAGN1, PMVK, CIAO1, CKAP4, SMU1, PLOD3, PTTG1, TIMM50, TTC38, QTRT2, SLC61A1, NTPCR, ARPC5, EIF3L, SLC30A7, PTMA, EMB, ARF4, KDSR, OSGEP, GAR1, MMGT1, GNPNAT1, EYA3, CLPP, EXOC5, ARPC4, HSPA9, MYORG, UQCRB, NDRG3, UQCRQ, DDX1, SND1, GNAQ, STRAP, ILF3, XRN2, TPMT, PHB1, AJAP1, MAIP1, ARL2, PABPN1, PHGDH, HPRT1, UBE2T, ABHD6, TYRP1, PGAM5, TTC1, CALD1, FKBP3, RTRAF, BCAP31, RSRC2, SLC30A1, RHOT2, LMBR1, PSME4, MTX2, RCN2, UBXN1, PTPRA, GMFB, STIM1, TMX3, SRRT, ATP5MG, TOMM34, SRP72, COX15, TIAL1, IPO7, NT5C3A, ACOT2, TCAF1, PARP1, VCL, CARM1, KDM3B, ADRM1, CD63, FADD, MSI2, EPHB4, COG8, PARL, OXSR1, MAT2B, LDHA, IPO8, STMN1, DR1, EEA1, PGM3, FDPS, TMEM259, MSH6, LARP7, UFM1, COPS6, RAB34, SV2A, FANCI, MAVS, POLR1C, LUC7L, GTF2I, ERO1A, EFHD2, DHX9, HM13, STX5, GNB1L, XPC, PPM1L, BCAT2, PSMD7, STIP1, DDX54, IPO4, GFPT2, TAP1, UBE2S, PEPD, IGF2R, PPP2R1A, MRE11, POLR2G, MYADM, BID, KIFBP, TRMT6, TRIR, RAB5A, ALG14, PGAM1, TPD52L2, CERS6, EEF1A1, GIPC1, HACD2, RTCA, NPTN, DDX17, CHDH, SLC25A32, TOP1, ADD1, SET, SON, CDIPT, UQCRC2, LDHB, LSM4, ARL3, TSNAX, GPM6A, KYAT3, XPO6, GNPAT, SNX9, SLC25A15, RAB29, ORC4, PEF1, TMED4, COX20, HCFC1, P3H1, ECSIT, SRP19, SRSF5, RAN, ACSL1, BNIP1, ACOT7, PTGR2, DDI2, LMAN1, CDS2, ABCD3, DCPS, VWA3B, CALU, OXSM, SGTA, RAB8A, HACL2, PCNP, PTPRJ, TRUB1, SDHB, NOP9, COPE, RTF1, DCTN2, TMTC3, ANXA1, ILK, GNAI1, CAB39, RDH14, PNKD, AP2S1, SAAL1, COQ8A, DCTN1, EFNB2, TMX4, XPO5, PABPC4, UCK2, PIGK, STAM, ARF5, NRM, PSME3, DHX15, UBE2Z, NUMA1, STT3B, KRT35, ECE1, MCCC1, GMPPA, CRKL, AZGP1, PRRC1, BCAP29, APLP2, NASP, CELF1, PPIH, EIF3G, COPB1, MCCC2, KDELR3, RTN2, COX7B, YIPF6, MPZL1, NEMP1, COTL1, UGDH, SKIC8, COQ7, NUP54, NAA25, CSN2, ENPP4, SDC2, YIF1A, AAAS, PPP5C, SLC33A1, SPG21, TIMM29, CLPB, PEX19, ZYX, MTCH2, VMP1, SHPK, NPC2, RHOB, PSPC1, MIPEP, LMNA, SCAP, CPNE3, SSU72, GMPR2, VDAC3, PLOD2, RAB9A, SRPRA, RHOA, UQCR10, RO60, CIAO2B, WLS, MCAM, EWSR1, ALG6, SEC62, EMC2, LMBRD1, BAX, ERH, SF3A3, CPT1A, RBM26, HINT2, CHD4, DUS2, CAPZB, PSME1, PMPCB, RAB21, MTA1, PCNA, RAB10, IRS4, UBA1, TBCE, TPT1, MFN1, MCM2, SNX3, UQCC1, DHRS7, EMC3, RGS11, ABCB6, STUB1, SLC25A10, ADCY9, CSE1L, EXOC7, CCNB1, CISD2, GANAB, CPSF3, PPM1F, FZD7, FABP5, SUPV3L1, NPM1, HSPB1, MCM5, ETFB, STOM, VPS4A, IMPA1, YIPF3, KRT85, UPF1, RNF40, AIMP2, HMGCL, KIF5B, SOAT1, ANXA11, HMGB1, NME1, FUBP1, SLC44A1, ECD, ESYT1, RP2, CBX3, COQ5, SCYL2, SLC31A1, ISYNA1, SYNC, MESD, VPS45, CDK5, DDOST, SF3B2, KHSRP, MFSD1, VAMP7, OSTC, IGF1R, GDPD1, CDS1, RAP1A, IL3RA, CLU, CPSF1, PPT1, ABCD2, DHX38, LSM3, YIPF4, SLK, CD46, RBBP7, TIMM13, TMED5, CLDN1, TPRKB, PRDX5, VTI1A, GSTP1, COA1, CDC37, NCAM1, CHP1, DCUN1D5, NUTF2, QKI, PTK7, HIBCH, CHTOP, NUCKS1, PPP1CB, AP3M1, APMAP, AGK, RRP1B, TELO2, B3GALT4, MFAP3, PIGG, RAB14, AGPS, SCRN1, DENR, GNA13, PRORP, ARPC3, RER1, ZMPSTE24, RPN1, LMNB1, EIF3D, DAG1, EIF3I, RDH11, UBE4B, STX3, SPTBN1, MIF, OLA1, IDH3A, COPS7B, ALDH2, MCU, VPS29, KLRG2, ZC3H4, ORC5, TIMM23, COQ6, AP2M1, ABCC4, NISCH, SMC4, IPO11, PTCD1, EIF3F, TRAM1, UQCC5, ODR4, PAIP1, SYVN1, POLR2B, IDI1, VPS4B, FNTA, PCID2, UBE3C, HMGN2, HK1, HMGB3, SELENOS, DDX46, CDC42, NUP93, ZC3HC1, CLIC1, NUP62, SBNO1, BET1, COASY, ZMAT2, HAT1, PRMT1, AGTRAP, DDX5, PROCR, ANXA6, G6PD, SNRPD2, HYOU1, SLIRP, RPRD2, ASNS, CUTA, QDPR, PFDN6, LMF2, SEC63, EMC10, COPS7A, ECH1, DDX21, NUBP2, ALG3, CWC27, COA3, UBXN7, BTF3, WDR12, C9orf78, HNRNPR, RBM22, EI24, MYG1, MOB1B, NPC1, SLC30A9, MMS19, NOP58, RAB1A, WDR41, RSU1, AMFR, SLC31A2, MYH9, AHSG, NSF, GCDH, RBX1, RAD21, SUPT5H, NUP50, PPIB, APEH, AAMP, SURF4, KPRP, RBMX, PRPS2, NUP98, SYNM, SLC44A2, UBR7, GRIK1, SCFD1, UBE2N, OPA3, CLPX, ACSL6, ALG2, SMC1A, MSH2, MCM7, SREK1, DCAF7, SCFD2, RAB8B, NBEA, OGA, TRA2B, NUCB1, STX18, TPBG, PSMG3, SACM1L, ARMC1, ACTN1, HNRNPL, HELLS, HCCS, LEMD3, SFXN1, PRDX3, PDS5A, PREP, STT3A, SHOC2, GSK3A, PCBP2, DSG2, SCO2, DNMT1, PRPF19, TIMM10, TBL2, COG3, TXNRD1, HNRNPK, CCAR1, GFM1, KIF11, SF3A2, GLMN, RPAP3, SMAP1, MYDGF, PIGS, AKAP1, DRG2, AP2A2, NUP58, PGK1, DUT, ASIC1, USE1, ATRX, SF3B5, PREB, ACOT9, RPN2, CADM1, TOR3A, PARK7, CKLF, SFXN4, NCDN, BPNT1, CD58, HNRNPC, ATAD1, PA2G4, TOM1, BRD4, IDH3G, H2AZ1, PODXL, BAG3, MPC1, EDC4, TPR, EGLN1, HNRNPM, UBA5, AIP, TIPRL, RCC2, UBE2A, RRBP1, CBR1, AASS, RAP1GDS1, TPP2, RAB4A, FSCN1, STX16, PIGW, GPD1L, FAHD1, RAD18, HINT1, CDK2, SRRM2, CERS2, GLRX5, SBDS, ACSL3, DHCR7, NUP37, DNPH1, KPNB1, RMND1, MATR3, PLCG1, EIF3E, PVR, PYGB, MTREX, MPC2, PEX13, MGST2, FHL1, ACAT1, TPP1, APOO, CCDC6, GLRX3, F11R, NOLC1, ADK, MPP2, DNM1L, FMC1, HEXB, TRMT1, UGT8, ENY2, RAB18, SCRIB, FKBP2, XPO1, PGM2, UBE4A, ACTB, PSMD4, DERL1, LAMP2, PCBP1, ATP5PD, CHPT1, SRSF4, NUDT21, DPM3, DDX23, ERP44, WDR4, SNRPD3, CD99, RIF1, DPH5, PBDC1, ATXN10, BZW1, PNPT1, PDE12, WAPL, CISD1, HIGD2A, GPM6B, MMAB, TSEN34, DLG3, SYAP1, PIGU, STK26, VTA1, AUP1, CD276, CMC1, COX5A, THOC3, STK4, TTC27, ABCE1, LSR, SELENOT, RAP1B, PSIP1, TLN1, NAA15, CAV1, LSM7, COPZ1, RFT1, CMC2, TAMM41, SDHA, GALK1, PRDX4, SYK, CNOT9, EBP, FLOT2, SCN2A, ALCAM, CLGN, CIP2A, ATG4B, PEBP1, IST1, TPM4, SEC13, RIDA, CYBC1, NCBP1, SRPRB, EHD4, ADPGK, MOGS, NUDC, UBE2K, BTAF1, NXN, ZW10, STING1, RDH13, PLEC, SYS1, PABPC1, GPT, TMX1, TNPO2, MLEC, KTN1, HADHB, CORO7, EEF1B2, REEP4, NDC1, SUN2, ZPR1, SRP54, CHUK, BCAS2, TNPO1, RBBP4, PUS7, C5orf15, PSMG2, MCTS1, PCCA, EEF1D, SORBS3, NCEH1, RAB13, XRCC6, ELOB, MTDH, DDX18, EIF1, LSM12, SCP2, CD320, OSBP, PFDN1, LAMP1, RALY, SNX2, CMBL, MED23, RAB7A, ADAM9, VPS35, PEX3, BCCIP, EIF3A, NDE1, RGS10, NPLOC4, SLC30A5, NEFL, COPA, MRI1, FAF2, ATP6AP2, HNRNPF, HSDL1, RCN1, YIPF5, ELOC, PSMD8, COPS5, GSPT2, PRDX1, STK39, FADS2, ACACA, SNX12, HDDC2, PAFAH1B1, NAA10, ACTN4, PPIL1, GOSR1, GRIK4, DERL2, CCNH, AP3B1, RTN3, HOOK3, CYCS, PSMF1, LGMN, ZFPL1, COX11, OTUB1, PTCD3, ALG1, STAT1, BCAT1, BRK1, SF3B3, ARPC2, WDR1, CPNE1, HACD3, MBD3, PRPS1, MCMBP, DDB1, IDE, UQCR11, PTPA, TCEA1, RAP2C, ENPP1, MFN2, SAE1, ACADM, BRAT1, AP3S1, ITM2B, CTBP1, PYGL, PFDN4, EMC7, SUMO3
